Paper: PMC12229847
Source: Rummagene, which extracts columns of genes from supplementary tables. Genes are given as human symbols even where the study used another organism, and not in the table's order.

Column: Table1.xlsx-Met-GS-Gene_Symol
Genes (2455): A3GALT2 A4GALT A4GNT AACS AADAC AADACL2 AADACL3 AADACL4 AADAT AANAT AARS2 AASDH AASDHPPT AASS ABAT ABHD1 ABHD10 ABHD11 ABHD12 ABHD12B ABHD13 ABHD14A ABHD14B ABHD15 ABHD16A ABHD16B ABHD17A ABHD17B ABHD17C ABHD18 ABHD2 ABHD3 ABHD4 ABHD5 ABHD6 ABHD8 ABO ACAA1 ACAA2 ACACA ACACB ACAD10 ACAD11 ACAD8 ACAD9 ACADL ACADM ACADS ACADSB ACADVL ACAT1 ACAT2 ACCS ACCSL ACER1 ACER2 ACER3 ACHE ACLY ACMSD ACO1 ACO2 ACOD1 ACOT1 ACOT11 ACOT12 ACOT13 ACOT2 ACOT4 ACOT6 ACOT7 ACOT8 ACOT9 ACOX1 ACOX2 ACOX3 ACOXL ACP1 ACP2 ACP3 ACP4 ACP5 ACP6 ACP7 ACSBG1 ACSBG2 ACSF2 ACSF3 ACSL1 ACSL3 ACSL4 ACSL5 ACSL6 ACSM1 ACSM2A ACSM2B ACSM3 ACSM4 ACSM5 ACSM6 ACSS1 ACSS2 ACSS3 ACY1 ACY3 ACYP1 ACYP2 ADA ADA2 ADAD1 ADAD2 ADCY1 ADCY10 ADCY2 ADCY3 ADCY4 ADCY5 ADCY6 ADCY7 ADCY8 ADCY9 ADH1A ADH1B ADH1C ADH4 ADH5 ADH6 ADH7 ADHFE1 ADI1 ADK ADO ADPGK ADPRH ADPRHL1 ADPRM ADPRS ADSL ADSS1 ADSS2 AFG1L AFG2A AFG2B AFG3L2 AFMID AGA AGK AGL AGMAT AGMO AGPAT1 AGPAT2 AGPAT3 AGPAT4 AGPAT5 AGPS AGXT AGXT2 AHCY AHCYL1 AHCYL2 AICDA AIFM1 AIFM2 AIFM3 AK1 AK2 AK3 AK4 AK5 AK6 AK7 AK8 AK9 AKR1A1 AKR1B1 AKR1B10 AKR1B15 AKR1C1 AKR1C2 AKR1C3 AKR1C4 AKR1C8 AKR1D1 AKR1E2 AKR7A2 AKR7A3 AKR7L ALAD ALAS1 ALAS2 ALDH16A1 ALDH18A1 ALDH1A1 ALDH1A2 ALDH1A3 ALDH1B1 ALDH1L1 ALDH1L2 ALDH2 ALDH3A1 ALDH3A2 ALDH3B1 ALDH3B2 ALDH4A1 ALDH5A1 ALDH6A1 ALDH7A1 ALDH8A1 ALDH9A1 ALDOA ALDOB ALDOC ALG1 ALG10 ALG10B ALG11 ALG12 ALG13 ALG14 ALG2 ALG3 ALG5 ALG6 ALG8 ALG9 ALLC ALOX12 ALOX12B ALOX15 ALOX15B ALOX5 ALOXE3 ALPG ALPI ALPL ALPP AMACR AMD1 AMDHD1 AMDHD2 AMPD1 AMPD2 AMPD3 AMT AMY1A AMY1B AMY1C AMY2A AMY2B ANPEP AOAH AOC1 AOC2 AOC3 AOX1 APOBEC1 APOBEC2 APOBEC4 APRT ARG1 ARG2 ARSA ARSB ARSD ARSF ARSG ARSH ARSI ARSJ ARSK ARSL AS3MT ASAH1 ASAH2 ASAH2B ASL ASMT ASMTL ASNS ASNSD1 ASPA ASPDH ASPG ASPH ASPHD1 ASPHD2 ASPNAT ASPRV1 ASRGL1 ASS1 ATAD1 ATAD2 ATAD2B ATAD3A ATAD3B ATAD3C ATAD5 ATIC ATP10A ATP10B ATP10D ATP11A ATP11B ATP11C ATP12A ATP13A1 ATP13A2 ATP13A3 ATP13A4 ATP13A5 ATP1A1 ATP1A2 ATP1A3 ATP1A4 ATP1B1 ATP1B2 ATP1B3 ATP1B4 ATP23 ATP2A1 ATP2A2 ATP2A3 ATP2B1 ATP2B2 ATP2B3 ATP2B4 ATP2C1 ATP2C2 ATP4A ATP4B ATP5F1A ATP5F1B ATP5F1C ATP5F1D ATP5F1E ATP5IF1 ATP5MC1 ATP5MC2 ATP5MC3 ATP5ME ATP5MF ATP5MG ATP5MGL ATP5MJ ATP5MK ATP5PB ATP5PD ATP5PF ATP5PO ATP6AP1 ATP6AP2 ATP6V0A1 ATP6V0A2 ATP6V0A4 ATP6V0B ATP6V0C ATP6V0D1 ATP6V0D2 ATP6V0E1 ATP6V0E2 ATP6V1A ATP6V1B1 ATP6V1B2 ATP6V1C1 ATP6V1C2 ATP6V1D ATP6V1E1 ATP6V1E2 ATP6V1F ATP6V1G1 ATP6V1G2 ATP6V1G3 ATP6V1H ATP7A ATP7B ATP8A1 ATP8A2 ATP8B1 ATP8B2 ATP8B3 ATP8B4 ATP9A ATP9B ATPAF1 ATPAF2 ATPSCKMT AUH AWAT1 AWAT2 B3GALNT1 B3GALNT2 B3GALT1 B3GALT2 B3GALT4 B3GALT5 B3GALT6 B3GALT9 B3GAT1 B3GAT2 B3GAT3 B3GLCT B3GNT2 B3GNT3 B3GNT4 B3GNT5 B3GNT6 B3GNT7 B3GNT8 B3GNT9 B4GALNT1 B4GALNT2 B4GALNT3 B4GALNT4 B4GALT1 B4GALT2 B4GALT3 B4GALT4 B4GALT5 B4GALT6 B4GALT7 B4GAT1 BAAT BACE1 BACE2 BBOX1 BCAT1 BCAT2 BCHE BCKDHA BCKDHB BCKDK BCO1 BCO2 BCS1L BDH1 BDH2 BHMT BHMT2 BLMH BLVRA BLVRB BPGM BPHL BPNT1 BTD C1GALT1 CA1 CA12 CA13 CA14 CA2 CA3 CA4 CA5A CA5B CA6 CA7 CA8 CA9 CAD CANT1 CARNS1 CARS2 CASP1 CASP10 CASP12 CASP14 CASP2 CASP3 CASP4 CASP5 CASP6 CASP7 CASP8 CASP8AP2 CASP9 CAT CBR1 CBR3 CBR4 CBS CCS CDA CDIPT CDO1 CDS1 CDS2 CEL CEPT1 CERS1 CERS2 CERS3 CERS4 CERS5 CERS6 CES1 CES2 CES3 CES4A CES5A CH25H CHAC1 CHAC2 CHAT CHDH CHIA CHIT1 CHKA CHKB CHPF CHPF2 CHPT1 CHST1 CHST10 CHST11 CHST12 CHST13 CHST14 CHST15 CHST2 CHST3 CHST4 CHST5 CHST6 CHST7 CHST8 CHST9 CHSY1 CHSY3 CKB CKM CKMT1A CKMT1B CKMT2 CLYBL CMAS CMBL CMPK1 CMPK2 CNDP1 CNDP2 COA1 COA3 COA4 COA5 COA6 COA7 COA8 COASY COLGALT1 COLGALT2 COMT COMTD1 COQ2 COQ3 COQ5 COQ6 COQ7 COX10 COX11 COX14 COX15 COX16 COX17 COX18 COX19 COX20 COX4I1 COX4I2 COX5A COX5B COX6A1 COX6A2 COX6B1 COX6B2 COX6C COX7A1 COX7A2 COX7A2L COX7B COX7B2 COX7C COX8A COX8C COXFA4 COXFA4L2 CP CPOX CPS1 CPT1A CPT1B CPT1C CPT2 CRAT CRLS1 CROT CRPPA CS CSAD CSGALNACT1 CSGALNACT2 CTBS CTH CTPS1 CTPS2 CTU1 CTU2 CYB5R1 CYB5R2 CYB5R3 CYB5R4 CYB5R5 CYBRD1 CYC1 CYP11A1 CYP11B1 CYP11B2 CYP17A1 CYP19A1 CYP1A1 CYP1A2 CYP1B1 CYP21A2 CYP24A1 CYP26A1 CYP26B1 CYP26C1 CYP27A1 CYP27B1 CYP2A13 CYP2A6 CYP2A7 CYP2B6 CYP2C18 CYP2C19 CYP2C8 CYP2C9 CYP2D6 CYP2D7 CYP2E1 CYP2F1 CYP2J2 CYP2R1 CYP2S1 CYP2U1 CYP39A1 CYP3A4 CYP3A43 CYP3A5 CYP3A7 CYP46A1 CYP4A11 CYP4A22 CYP4F2 CYP4F3 CYP4F8 CYP51A1 CYP7A1 CYP7B1 CYP8B1 D2HGDH DAGLA DAGLB DAO DARS2 DBH DBT DCK DCT DCTD DCTPP1 DCXR DDAH1 DDC DDO DDOST DDT DDTL DECR1 DECR2 DEGS1 DEGS2 DERA DESI1 DESI2 DGAT1 DGAT2 DGAT2L6 DGKA DGKB DGKD DGKE DGKG DGKH DGKI DGKK DGKQ DGKZ DGLUCY DGUOK DHCR24 DHCR7 DHDDS DHDH DHFR DHFR2 DHODH DHPS DHRS1 DHRS11 DHRS12 DHRS13 DHRS2 DHRS3 DHRS4 DHRS4L2 DHRS7 DHRS7B DHRS7C DHRS9 DHRSX DHTKD1 DIO1 DIO2 DIO3 DLAT DLD DLST DMGDH DNASE1 DNASE2 DNASE2B DOLK DOLPP1 DPAGT1 DPM1 DPM2 DPM3 DPYD DPYS DPYSL2 DPYSL3 DPYSL4 DPYSL5 DSE DSEL DTYMK DUOX1 DUOX2 DUOXA1 DUOXA2 DUS1L DUS2 DUS3L DUS4L DUT EARS2 EBP ECH1 ECHDC1 ECHDC2 ECHDC3 ECHS1 ECI1 ECI2 EHHADH ELAC1 ELAC2 ELOVL1 ELOVL2 ELOVL3 ELOVL4 ELOVL5 ELOVL6 ELOVL7 ENDOD1 ENDOG ENDOU ENDOV ENGASE ENO1 ENO2 ENO3 ENO4 ENOPH1 ENOSF1 ENPEP ENPP1 ENPP2 ENPP3 ENPP4 ENPP5 ENPP6 ENPP7 ENTPD1 ENTPD2 ENTPD3 ENTPD4 ENTPD5 ENTPD6 ENTPD7 ENTPD8 EOGT EPHX1 EPHX2 EPHX3 EPHX4 EPM2A ERI1 ERI2 ERI3 ETFA ETFB ETFDH ETHE1 ETNK1 ETNK2 ETNPPL EXOG EXT1 EXT2 EXTL1 EXTL2 EXTL3 FA2H FAAH FAAH2 FADS1 FADS2 FADS3 FADS6 FAH FAHD1 FAHD2A FAHD2B FAN1 FAR1 FAR2 FARS2 FARSA FARSB FASN FBP1 FBP2 FCSK FDFT1 FDPS FDX1 FDXR FECH FH FHIT FIG4 FKBP10 FKBP11 FKBP14 FKBP15 FKBP1A FKBP1B FKBP1C FKBP2 FKBP3 FKBP4 FKBP5 FKBP6 FKBP7 FKBP8 FKBP9 FKBPL FLAD1 FMO1 FMO2 FMO3 FMO4 FMO5 FN3K FN3KRP FNTA FOLH1 FOLR1 FOLR2 FOXRED1 FOXRED2 FPGS FPGT FRRS1 FRRS1L FTCD FTCDNL1 FTH1 FTMT FTO FUCA1 FUCA2 FUOM FUT1 FUT2 FUT3 FUT4 FUT5 FUT6 FUT7 FUT8 FUT9 FXN G6PC1 G6PC2 G6PC3 G6PD GAA GAD1 GAD2 GADL1 GAL3ST1 GAL3ST2 GAL3ST3 GAL3ST4 GALC GALE GALK1 GALK2 GALM GALNS GALT GAMT GANAB GANC GAPDH GAPDHS GART GATB GATC GATM GBA1 GBA2 GBA3 GBE1 GBGT1 GCAT GCDH GCH1 GCK GCLC GCLM GCNT1 GCNT2 GCNT3 GCNT4 GCNT7 GCSH GDA GDE1 GDPD1 GDPD2 GDPD3 GDPD4 GDPD5 GDPGP1 GFOD1 GFOD2 GFPT1 GFPT2 GFUS GGACT GGCT GGCX GGH GGPS1 GGT1 GGT5 GGT6 GGT7 GGTA1 GGTLC1 GGTLC2 GGTLC3 GK GK2 GK3 GK5 GLA GLB1 GLB1L GLB1L2 GLB1L3 GLCE GLDC GLO1 GLOD4 GLOD5 GLS GLS2 GLT1D1 GLT6D1 GLT8D1 GLT8D2 GLUD1 GLUD2 GLUL GLYAT GLYATL1 GLYATL1B GLYATL2 GLYATL3 GLYCTK GLYR1 GMDS GMPPA GMPPB GMPR GMPR2 GMPS GNE GNMT GNPAT GNPDA1 GNPDA2 GNPNAT1 GNPTAB GNPTG GNS GOT1 GOT1L1 GOT2 GPAM GPAT2 GPAT3 GPAT4 GPCPD1 GPD1 GPD1L GPD2 GPI GPLD1 GPT GPT2 GPX1 GPX2 GPX3 GPX4 GPX5 GPX6 GPX7 GPX8 GRHPR GSR GSS GSTA1 GSTA2 GSTA3 GSTA4 GSTA5 GSTCD GSTK1 GSTM1 GSTM2 GSTM3 GSTM4 GSTM5 GSTO1 GSTO2 GSTP1 GSTT2 GSTT2B GSTT4 GSTZ1 GUCD1 GUCY1A1 GUCY1A2 GUCY1B1 GUCY2C GUCY2D GUCY2F GUK1 GUSB GXYLT1 GXYLT2 GYG1 GYG2 GYS1 GYS2 H6PD HAAO HACD1 HACD2 HACD3 HACD4 HACL1 HACL2 HADH HADHA HADHB HAGH HAGHL HAL HAO1 HAO2 HARS2 HAS1 HAS2 HAS3 HCCS HDC HDHD2 HDHD3 HDHD5 HEMK1 HEPH HEXA HEXB HEXD HGD HGSNAT HIBADH HIBCH HK1 HK2 HK3 HKDC1 HLCS HMBS HMGCL HMGCLL1 HMGCR HMGCS1 HMGCS2 HMOX1 HMOX2 HNMT HOGA1 HPD HPDL HPGD HPGDS HPRT1 HPSE HPSE2 HS2ST1 HS3ST1 HS3ST2 HS3ST3A1 HS3ST3B1 HS3ST4 HS3ST5 HS3ST6 HS6ST1 HS6ST2 HS6ST3 HSD11B1 HSD11B1L HSD11B2 HSD17B1 HSD17B10 HSD17B11 HSD17B12 HSD17B13 HSD17B14 HSD17B2 HSD17B3 HSD17B4 HSD17B6 HSD17B7 HSD17B8 HSD3B1 HSD3B2 HSD3B7 HSDL1 HSDL2 HTD2 HYAL1 HYAL2 HYAL3 HYAL4 HYCC1 HYCC2 HYI HYKK IAH1 IARS2 IDE IDH1 IDH2 IDH3A IDH3B IDH3G IDI1 IDI2 IDNK IDO1 IDO2 IDS IDUA IFI30 IMMP1L IMMP2L IMPA1 IMPA2 IMPDH1 IMPDH2 INMT INPP1 INPP4A INPP4B INPP5A INPP5B INPP5D INPP5E INPP5F INPP5J INPP5K INPPL1 IP6K1 IP6K2 IP6K3 IPMK IPPK ISOC1 ISOC2 ISYNA1 ITPA ITPK1 ITPKA ITPKB ITPKC IVD IYD KDSR KGD4 KHK KMO KYAT1 KYAT3 KYNU L2HGDH L3HYPDH LACTB LACTB2 LACTBL1 LALBA LANCL1 LANCL2 LAP3 LARGE1 LARGE2 LARS2 LCAT LCLAT1 LCT LCTL LDAH LDHA LDHAL6A LDHAL6B LDHB LDHC LDHD LFNG LHPP LIAS LIPA LIPC LIPE LIPF LIPG LIPH LIPI LIPJ LIPK LIPM LIPN LIPT1 LIPT2 LNPEP LONP1 LONP2 LONRF1 LONRF2 LONRF3 LOXHD1 LPCAT1 LPCAT2 LPCAT3 LPCAT4 LPGAT1 LPIN1 LPIN2 LPIN3 LPL LPO LRAT LSS LTA4H LTC4S LYPLA1 LYPLA2 LYPLAL1 MACROD1 MACROD2 MAN1A1 MAN1A2 MAN1B1 MAN1C1 MAN2A1 MAN2A2 MAN2B1 MAN2B2 MAN2C1 MANBA MANBAL MANEA MANEAL MAOA MAOB MAPDA MARS2 MAT1A MAT2A MAT2B MBOAT1 MBOAT2 MBOAT4 MBOAT7 MCAT MCCC1 MCCC2 MCEE MDH1 MDH1B MDH2 MDN1 MDP1 ME1 ME2 ME3 MECR METAP1 METAP1D METAP2 METTL1 METTL13 METTL14 METTL15 METTL16 METTL17 METTL18 METTL21A METTL21C METTL22 METTL23 METTL24 METTL25 METTL25B METTL26 METTL27 METTL2A METTL2B METTL3 METTL4 METTL5 METTL6 METTL8 METTL9 MFNG MGAM MGAM2 MGAT1 MGAT2 MGAT3 MGAT4A MGAT4B MGAT4C MGAT4D MGAT5 MGAT5B MGLL MGME1 MGMT MGST1 MGST2 MGST3 MINPP1 MIOX MIPEP MLYCD MMAB MMACHC MMUT MOCOS MOCS1 MOCS2 MOCS3 MOGAT1 MOGAT2 MOGAT3 MOGS MOXD1 MPI MPO MPST MRI1 MRM1 MRM2 MRM3 MSMO1 MSRA MSRB1 MSRB2 MSRB3 MT-ATP6 MT-ATP8 MT-CO1 MT-CO2 MT-CO3 MT-ND1 MT-ND2 MT-ND3 MT-ND4 MT-ND4L MT-ND5 MT-ND6 MTAP MTFMT MTG1 MTG2 MTHFD1 MTHFD1L MTHFD2 MTHFD2L MTHFR MTHFS MTHFSD MTM1 MTMR1 MTMR14 MTMR2 MTMR3 MTMR4 MTMR6 MTMR7 MTMR8 MTO1 MTPAP MTR MTRR MUTYH MVD MVK NAAA NAALAD2 NAALADL1 NAALADL2 NADK NADK2 NADSYN1 NAGA NAGK NAGLU NAGPA NAGS NAMPT NANP NANS NAPEPLD NAPRT NAPSA NARS2 NAT1 NAT10 NAT14 NAT16 NAT2 NAT8 NAT9 NATD1 NAXD NAXE NCEH1 NDOR1 NDST1 NDST2 NDST3 NDST4 NDUFA1 NDUFA10 NDUFA11 NDUFA12 NDUFA13 NDUFA2 NDUFA3 NDUFA5 NDUFA6 NDUFA7 NDUFA8 NDUFA9 NDUFAB1 NDUFAF1 NDUFAF2 NDUFAF3 NDUFAF4 NDUFAF5 NDUFAF6 NDUFAF7 NDUFAF8 NDUFB1 NDUFB10 NDUFB11 NDUFB2 NDUFB3 NDUFB4 NDUFB5 NDUFB6 NDUFB7 NDUFB8 NDUFB9 NDUFC1 NDUFC2 NDUFS1 NDUFS2 NDUFS3 NDUFS4 NDUFS5 NDUFS6 NDUFS7 NDUFS8 NDUFV1 NDUFV2 NDUFV3 NEIL1 NEIL2 NEIL3 NEU1 NEU2 NEU3 NEU4 NFS1 NGLY1 NICN1 NIT1 NIT2 NME1 NME2 NME3 NME4 NME5 NME6 NME7 NMNAT1 NMNAT2 NMNAT3 NMRK1 NMRK2 NMT1 NMT2 NNMT NNT NOS1 NOS2 NOS3 NOTUM NOX1 NOX3 NOX4 NOX5 NOXRED1 NPEPL1 NPEPPS NPL NQO1 NQO2 NRDC NSDHL NSF NSUN2 NSUN3 NSUN4 NSUN5 NSUN6 NSUN7 NT5C NT5C1A NT5C1B NT5C2 NT5C3A NT5C3B NT5DC1 NT5DC2 NT5DC3 NT5DC4 NT5E NT5M NTAN1 NTAQ1 NTHL1 NTPCR NUDT1 NUDT10 NUDT11 NUDT12 NUDT13 NUDT14 NUDT15 NUDT16 NUDT16L1 NUDT17 NUDT18 NUDT19 NUDT2 NUDT21 NUDT22 NUDT3 NUDT4 NUDT4B NUDT5 NUDT6 NUDT7 NUDT8 NUDT9 NUS1 NXPE1 NXPE2 NXPE3 NXPE4 OARD1 OAS1 OAS2 OAS3 OASL OAT OAZ1 OAZ2 OAZ3 OCRL ODC1 OGA OGDH OGDHL OGFOD1 OGFOD2 OGFOD3 OGG1 OGT OLA1 OLAH OPA1 OPLAH OSGEP OSGEPL1 OST4 OSTC OTC OVCA2 OXCT1 OXCT2 OXLD1 OXNAD1 OXSM P3H1 P3H2 P3H3 P3H4 P4HA1 P4HA2 P4HA3 P4HB PADI1 PADI2 PADI3 PADI4 PADI6 PAFAH1B1 PAFAH1B2 PAFAH1B3 PAFAH2 PAH PAICS PAM PAM16 PANK1 PANK2 PANK3 PANK4 PAOX PAPSS1 PAPSS2 PARG PARK7 PARS2 PC PCBD1 PCBD2 PCCA PCCB PCED1A PCED1B PCK1 PCK2 PCMT1 PCMTD1 PCMTD2 PCYOX1 PCYOX1L PCYT1A PCYT1B PCYT2 PDE10A PDE11A PDE12 PDE1A PDE1B PDE1C PDE2A PDE3A PDE3B PDE4A PDE4B PDE4C PDE4D PDE5A PDE6A PDE6B PDE6C PDE6D PDE6G PDE6H PDE7A PDE7B PDE8A PDE8B PDE9A PDF PDHA1 PDHA2 PDHB PDHX PDIA2 PDIA4 PDIA6 PDK1 PDK2 PDK3 PDK4 PDP1 PDP2 PDPR PDSS1 PDSS2 PDXDC1 PDXK PDXP PECR PEDS1 PEMT PET100 PET117 PEX11G PEX13 PEX14 PFAS PFKFB1 PFKFB2 PFKFB3 PFKFB4 PFKL PFKM PFKP PGAM1 PGAM2 PGAM4 PGAM5 PGAP1 PGAP3 PGAP4 PGD PGGHG PGGT1B PGK1 PGK2 PGLS PGM1 PGM2 PGM2L1 PGM3 PGM5 PGP PGPEP1 PGPEP1L PGS1 PHGDH PHKA1 PHKA2 PHKB PHKG1 PHKG2 PHOSPHO1 PHOSPHO2 PHYH PHYHD1 PHYKPL PI4K2A PI4K2B PI4KA PI4KB PIGA PIGB PIGC PIGF PIGG PIGH PIGK PIGL PIGM PIGN PIGO PIGP PIGQ PIGS PIGT PIGU PIGV PIGW PIGX PIGY PIGZ PIK3C2A PIK3C2B PIK3C2G PIK3C3 PIK3CA PIK3CB PIK3CD PIK3CG PIKFYVE PIP4K2A PIP4K2B PIP4K2C PIP5K1A PIP5K1B PIP5K1C PIP5KL1 PIPOX PISD PKLR PKM PLA1A PLA2G10 PLA2G12A PLA2G12B PLA2G15 PLA2G1B PLA2G2A PLA2G2C PLA2G2D PLA2G2E PLA2G2F PLA2G3 PLA2G4A PLA2G4B PLA2G4C PLA2G4D PLA2G4E PLA2G4F PLA2G5 PLA2G6 PLA2G7 PLAAT1 PLAAT2 PLAAT3 PLAAT4 PLAAT5 PLB1 PLBD1 PLBD2 PLCB1 PLCB2 PLCB3 PLCB4 PLCD1 PLCD3 PLCD4 PLCE1 PLCG1 PLCG2 PLCH1 PLCH2 PLCL1 PLCL2 PLCZ1 PLD1 PLD2 PLD3 PLD4 PLD5 PLD6 PLOD1 PLOD2 PLOD3 PLPP1 PLPP2 PLPP3 PLPP4 PLPP5 PMM1 PMM2 PMPCA PMPCB PMVK PNKD PNLIP PNLIPRP1 PNLIPRP2 PNLIPRP3 PNMT PNP PNPLA1 PNPLA2 PNPLA3 PNPLA4 PNPLA5 PNPLA6 PNPLA7 PNPLA8 PNPO PNPT1 POFUT1 POFUT2 POFUT3 POFUT4 POGLUT1 POGLUT2 POGLUT3 POLA1 POLA2 POLB POLD1 POLD2 POLD3 POLD4 POLE POLE2 POLE3 POLE4 POLG POLG2 POLH POLI POLK POLL POLM POLN POLQ POLR1A POLR1B POLR1C POLR1D POLR1E POLR1F POLR1G POLR1H POLR2A POLR2B POLR2C POLR2D POLR2E POLR2F POLR2G POLR2H POLR2I POLR2J POLR2J2 POLR2J3 POLR2K POLR2L POLR2M POLR3A POLR3B POLR3C POLR3D POLR3E POLR3F POLR3G POLR3GL POLR3H POLR3K POLRMT POMGNT1 POMGNT2 POMT1 POMT2 PON1 PON2 PON3 POR PORCN PPA1 PPA2 PPAT PPCDC PPCS PPEF1 PPEF2 PPIA PPIAL4A PPIAL4C PPIAL4D PPIAL4E PPIAL4F PPIAL4G PPIAL4H PPIB PPIC PPID PPIE PPIF PPIG PPIH PPIL1 PPIL2 PPIL3 PPIL4 PPIL6 PPIP5K1 PPIP5K2 PPOX PPT1 PPT2 PRDM2 PRDM6 PRDM7 PRDM9 PRDX1 PRDX2 PRDX3 PRDX4 PRDX5 PRDX6 PRG2 PRG3 PRG4 PRIM1 PRIM2 PRIMPOL PRODH PRODH2 PRPS1 PRPS1L1 PRPS2 PRTFDC1 PRUNE1 PRXL2B PSAT1 PSPH PSTK PTDSS1 PTDSS2 PTGDS PTGES PTGES2 PTGES3 PTGES3L PTGIS PTGR1 PTGR2 PTGR3 PTGS1 PTGS2 PTS PUS1 PUS10 PUS3 PUS7 PUS7L PUSL1 PYCR1 PYCR2 PYCR3 PYGB PYGL PYGM PYROXD1 PYROXD2 QARS1 QDPR QNG1 QPCT QPCTL QPRT QRSL1 QSOX1 QSOX2 QTGAL QTMAN QTRT1 QTRT2 RARS2 RBKS RBP2 RDH10 RDH11 RDH12 RDH13 RDH14 RDH16 RDH5 RDH8 RETSAT REV3L REXO1 REXO2 REXO4 REXO5 RFK RFNG RIDA RIOX1 RIOX2 RNLS RNPEP RNPEPL1 RPE RPE65 RPEL1 RPIA RPUSD1 RPUSD2 RPUSD3 RPUSD4 RRM1 RRM2 RRM2B RUVBL1 RUVBL2 RXYLT1 SACM1L SAMHD1 SARDH SARS2 SAT1 SAT2 SATL1 SC5D SCCPDH SCD SCD5 SCLY SCO1 SCO2 SCP2 SDHA SDHAF1 SDHAF2 SDHAF3 SDHAF4 SDHB SDHC SDHD SDR16C5 SDR39U1 SDR42E1 SDR42E2 SDR9C7 SDS SDSL SELENOI SEPHS1 SEPHS2 SEPSECS SGMS1 SGMS2 SGPL1 SGPP1 SGPP2 SGSH SHMT1 SHMT2 SI SIAE SIK1 SIK2 SIK3 SMOX SMPD1 SMPD2 SMPD3 SMPD4 SMPDL3A SMPDL3B SMS SMUG1 SOAT1 SOAT2 SOD1 SOD2 SOD3 SORD SPAM1 SPHK1 SPHK2 SPR SPTLC1 SPTLC2 SPTLC3 SPTSSA SPTSSB SQLE SQOR SRD5A1 SRD5A2 SRD5A3 SRM SRR ST14 ST3GAL1 ST3GAL2 ST3GAL3 ST3GAL4 ST3GAL5 ST3GAL6 ST6GAL1 ST6GAL2 ST6GALNAC1 ST6GALNAC2 ST6GALNAC3 ST6GALNAC4 ST6GALNAC5 ST6GALNAC6 ST8SIA1 ST8SIA2 ST8SIA3 ST8SIA4 ST8SIA5 ST8SIA6 STAR STEAP2 STEAP3 STEAP4 STS STT3A STT3B SUCLA2 SUCLG1 SUCLG2 SUGCT SULF1 SULF2 SULT1A1 SULT1A2 SULT1A3 SULT1A4 SULT1B1 SULT1C2 SULT1C3 SULT1C4 SULT1E1 SULT2A1 SULT2B1 SULT4A1 SULT6B1 SUMF1 SUMF2 SUOX SURF1 TAFAZZIN TALDO1 TARS2 TASP1 TAT TBXAS1 TCIRG1 TDO2 TECR TECRL TGDS TGM1 TGM2 TGM3 TGM4 TGM5 TGM6 TGM7 TGS1 TH THEM4 THEM5 THEM6 THG1L THNSL1 THNSL2 THOP1 THTPA TIGAR TIMM10 TIMM10B TIMM13 TIMM17A TIMM17B TIMM21 TIMM22 TIMM23 TIMM23B TIMM29 TIMM44 TIMM50 TIMM8A TIMM8B TIMM9 TIMMDC1 TK1 TK2 TKFC TKT TKTL1 TKTL2 TMLHE TMT1A TMT1B TNKS TNKS2 TOMM20 TOMM20L TOMM22 TOMM34 TOMM40 TOMM40L TOMM5 TOMM6 TOMM7 TOMM70 TOMT TPH1 TPH2 TPI1 TPK1 TPMT TPO TPST1 TPST2 TREH TRIT1 TRMO TRMT1 TRMT10A TRMT10B TRMT10C TRMT11 TRMT13 TRMT1L TRMT2A TRMT2B TRMT44 TRMT5 TRMT6 TRMT61A TRMT61B TRMT9B TRMU TRNT1 TRPT1 TRUB1 TRUB2 TST TSTD1 TSTD2 TUT1 TUT4 TUT7 TWNK TXNDC11 TXNDC12 TXNDC15 TXNDC16 TXNDC17 TXNDC2 TXNDC5 TXNDC8 TXNDC9 TXNRD1 TXNRD2 TXNRD3 TYMP TYMS TYR TYRP1 TYW2 UAP1 UAP1L1 UCK1 UCK2 UCKL1 UGCG UGDH UGGT1 UGGT2 UGP2 UGT2A1 UGT2A3 UGT2B10 UGT2B11 UGT2B15 UGT2B17 UGT2B28 UGT2B4 UGT2B7 UGT3A1 UGT3A2 UGT8 UMPS UNG UPB1 UPP1 UPP2 UPRT UQCC1 UQCC2 UQCC3 UQCC4 UQCC5 UQCC6 UQCR10 UQCR11 UQCRB UQCRC1 UQCRC2 UQCRFS1 UQCRH UQCRHL UQCRQ URAD UROC1 UROD UROS UST UXS1 VARS1 VARS2 VKORC1 VKORC1L1 VMA21 VNN1 VNN2 WARS2 WWOX XDH XPNPEP1 XPNPEP2 XPNPEP3 XXYLT1 XYLB XYLT1 XYLT2 YARS1 YARS2 YDJC YME1L1 YRDC
